Paper: PMC10783637
Gene lists read by software from the paper's tables and supplementary files (Rummagene). Names were converted to human gene symbols, whatever the organism studied; row order is not kept.

Column: mmc2.xlsx-table_S1-Gene_name
Caption: the majority of which (561) were also crosslinked by PAR-CL (Figures 1F and 1G; **Table S1**)  Table S1. Quantitative proteomics of XRNAX-derived RNA-crosslinked samples, related to Figure 1Log2 intensities of RNA-crosslinked proteins isolated using XRNAX from cells treated with formaldehyde (FA) or PAR-CL (4-SU+UVA) or from untreated control (Ctrl) cells. Three biological replicates were measured per condition
Genes (717): AARS1, AATF, ABCC1, ABCC4, ABCF1, ACAA2, ACLY, ACO2, ACTA1, ACTL6A, ACTL8, ACTN1, ACTN4, ADAM17, ADAR, ADNP, AFF4, AFG3L2, AHCTF1, AHCY, AHNAK, AIFM1, ALDH18A1, ALDH1B1, ALDOC, ALPL, ALYREF, ANP32B, ANP32E, ANXA2, AP3B1, AP3D1, APEX1, APMAP, APOB, ARCN1, ARF1, ARGLU1, ARHGDIA, ARL6IP4, ASAH1, ASNS, ATAD2, ATAD3A, ATAD3B, ATIC, ATP1A1, ATP1B1, ATP2A2, ATP5F1A, ATP5F1B, ATP5F1C, ATP6AP1, ATRX, BAZ1B, BMS1, BOD1L1, BRD2, BRD3, BRD4, BSG, BUB3, C1QBP, C1orf35, CAD, CALD1, CAND1, CANX, CAP1, CAPZA1, CAPZB, CBX3, CBX5, CCAR2, CCDC86, CCT2, CCT3, CCT4, CCT5, CCT6A, CCT7, CCT8, CDC50A, CDC5L, CDK11B, CDK12, CEBPZ, CEMIP2, CFL1, CHD1, CHD2, CHD4, CHERP, CHORDC1, CHTOP, CIRSR, CKAP5, CKB, CLASRP, CLPX, CLTC, CNBP, CNDP2, COIL, COPA, COPB1, COPB2, COPG1, CORO1C, CPD, CPSF7, CPVL, CS, CSDE1, CSE1L, CTR9, CTTN, CWC22, DAG1, DARS1, DCAF7, DDB1, DDOST, DDX1, DDX10, DDX17, DDX18, DDX21, DDX23, DDX24, DDX27, DDX39A, DDX39B, DDX3X, DDX42, DDX46, DDX47, DDX5, DDX6, DEK, DHX15, DHX30, DHX9, DIDO1, DKC1, DNAJA1, DNAJA2, DNAJC7, DNMT1, DNTTIP2, DPYSL2, DYNC1H1, EBNA1BP2, EEF1A2, EEF1B2, EEF1G, EEF2, EFNB1, EFTUD2, EIF2A, EIF2S1, EIF2S2, EIF2S3, EIF3A, EIF3B, EIF3D, EIF3G, EIF3I, EIF3L, EIF4A1, EIF4A3, EIF4G1, EIF4G2, EIF5A, EIF5B, EIF6, ELAVL1, EMD, ENO1, EPRS1, ESD, ESF1, ESYT1, ETF1, ETFA, EZR, FARSB, FASN, FBL, FEN1, FGFR3, FH, FIP1L1, FKBP10, FKBP4, FLNA, FN1, FOLH1, FSCN1, FTSJ3, FUBP1, FUS, FXR1, G3BP1, GANAB, GAPDH, GART, GCN1, GDI2, GLA, GLG1, GLUD1, GNAI3, GNB1, GNB2, GNL2, GNL3, GNS, GOT2, GPATCH4, GPATCH8, GPC3, GPC4, GPI, GSPT1, GSTP1, GTF2F1, GTF2I, GTPBP4, H1-10, H2AC14, H2AX, H2BC13, HADHA, HADHB, HDAC2, HDGFL2, HDGFL3, HDLBP, HIRIP3, HK2, HLA-A, HMGA1, HMGB3, HMGCS1, HMGN2, HNRNPA0, HNRNPA1, HNRNPA2B1, HNRNPA3, HNRNPD, HNRNPDL, HNRNPF, HNRNPH1, HNRNPH2, HNRNPK, HNRNPL, HNRNPM, HNRNPR, HNRNPUL1, HNRNPUL2, HP1BP3, HPSE, HSD17B10, HSPA1B, HSPA4, HSPA5, HSPA9, HSPD1, HSPH1, HTATSF1, HUWE1, IARS1, IDH1, IDH3A, IDH3B, IGF2BP1, IGF2BP3, IGF2R, ILF2, ILF3, IMPDH2, IPO5, IPO7, IQGAP1, ITGAV, ITGB1, IWS1, JMJD6, KARS1, KDM1A, KHDRBS1, KHSRP, KIF11, KIF23, KIF4A, KIF5B, KPNA2, KPNB1, KTN1, LAMC1, LAMP1, LAMP2, LAP3, LARP1, LARS1, LBR, LDHA, LDHB, LEO1, LGALS3BP, LMNA, LMNB1, LMNB2, LNPEP, LONP1, LRPPRC, LRRC59, LTA4H, LUC7L, LUC7L3, LYAR, MACROH2A1, MAK16, MAP1B, MAP4, MAT2A, MATR3, MCM2, MCM3, MCM4, MCM5, MCM6, MCM7, MDC1, MDH1, MDH2, MDN1, MKI67, MLLT1, MRTO4, MSH6, MSN, MTA2, MTDH, MTHFD1, MTHFD1L, MTREX, MYBBP1A, MYH10, MYH9, NAA15, NAP1L1, NAP1L4, NARS1, NAT10, NCSTN, NDUFS1, NES, NIFK, NIPBL, NKAP, NKAPD1, NKRF, NKTR, NME1, NMT1, NOC2L, NOC3L, NOL11, NONO, NOP14, NOP16, NOP2, NOP56, NOP58, NPC1, NPEPPS, NPM1, NPTN, NSRP1, NSUN2, NUDC, NUMA1, NUP133, NUP155, NUP210, NUP93, OAT, OLA1, OXCT1, P4HB, PA2G4, PABPC1, PABPC4, PAF1, PAICS, PARP1, PCBP1, PCBP2, PCM1, PCNA, PDCD11, PDHA1, PDHB, PDIA3, PDIA4, PDIA6, PDS5A, PES1, PFAS, PFKP, PGD, PGK1, PHB2, PHF14, PHGDH, PKM, PLEC, PMPCB, PNISR, PNPT1, PODXL, POLR1F, POLR2A, POLR2B, PPAN, PPIA, PPIB, PPIG, PPIL4, PPM1G, PPP1CA, PPP1R12A, PRCP, PRDX1, PRDX2, PRDX3, PRDX4, PRKDC, PRMT1, PRP4K, PRPF19, PRPF3, PRPF38A, PRPF38B, PRPF6, PRPF8, PRRC2C, PSAT1, PSMA3, PSMA4, PSMA6, PSMA7, PSMB4, PSMB5, PSMB6, PSMC1, PSMC2, PSMC3, PSMC4, PSMC5, PSMD1, PSMD11, PSMD2, PSMD3, PSPC1, PTBP1, PTGES3, PTGFRN, PTK7, PTPRA, PUF60, PUM3, PWP2, QSOX2, RAB11A, RAB1A, RAB1B, RAB2A, RAB7A, RACK1, RAD21, RALY, RAN, RANBP2, RANGAP1, RAP1B, RBBP4, RBBP6, RBBP7, RBM10, RBM14, RBM15, RBM25, RBM28, RBM3, RBM39, RBM8A, RBMX, RBMX2, RCC1, RCC2, RFC1, RIF1, RP9, RPA1, RPL10, RPL10A, RPL11, RPL13, RPL13A, RPL14, RPL15, RPL17, RPL18A, RPL19, RPL21, RPL22, RPL23, RPL23A, RPL24, RPL26, RPL27, RPL27A, RPL28, RPL29, RPL3, RPL30, RPL31, RPL34, RPL35, RPL35A, RPL36, RPL36AL, RPL37A, RPL4, RPL5, RPL7, RPL8, RPL9, RPLP0, RPN1, RPN2, RPS11, RPS14, RPS15, RPS15A, RPS16, RPS17, RPS18, RPS2, RPS20, RPS23, RPS24, RPS25, RPS3, RPS3A, RPS4X, RPS5, RPS6, RPS7, RPS8, RPS9, RPSA, RRM1, RRP12, RRP15, RRS1, RSF1, RSL1D1, RSRC1, RSRC2, RTCB, RTF1, RUVBL1, RUVBL2, SAFB2, SART1, SCAF11, SCAF4, SDHA, SEC13, SEC62, SEC63, SEPTIN11, SEPTIN2, SEPTIN9, SERBP1, SERPINH1, SETD1A, SF3A1, SF3B1, SF3B2, SF3B3, SFPQ, SFSWAP, SHMT2, SLC12A2, SLC16A1, SLC1A5, SLC25A3, SLC25A5, SLC25A6, SLC29A1, SLC30A1, SLC38A2, SLC38A5, SLC3A2, SLC4A7, SLC5A6, SLC7A1, SLC7A5, SMARCA4, SMARCA5, SMARCB1, SMARCC1, SMC1A, SMC2, SMC3, SMC4, SND1, SNRNP200, SNRPD2, SNW1, SPTAN1, SPTBN1, SREK1, SRP14, SRP72, SRRM1, SRSF10, SRSF11, SRSF4, SRSF5, SRSF8, SSB, SSRP1, STRAP, STT3B, SUB1, SUMO1, SUMO2, SUPT5H, SUPT6H, SYNCRIP, TAF15, TARDBP, TARS1, TCP1, TFRC, THOC2, TIAL1, TKT, TLN1, TMEM106B, TMEM87A, TMPO, TMX1, TOP2A, TOP2B, TPI1, TPR, TRAP1, TRIM28, TRMT10C, TUBA1C, TUBB, TUBB2B, TUBB3, TUBB4B, TUBB8, TUFM, TXNRD1, U2AF1, U2AF2, U2SURP, UBA1, UBAP2L, UBTF, UHRF1, UPF1, UPF3B, UQCRC1, USP14, USP39, USP7, UTP14A, UTP18, UTP20, VARS1, VCL, VCP, VDAC1, VDAC2, VDAC3, VIM, VRK1, WDR1, WDR12, WDR36, WDR43, WDR5, WDR75, XPO1, XRCC5, XRCC6, YTHDC1, YTHDF2, YWHAE, YWHAQ, YWHAZ, ZC3H13, ZC3H18, ZC3H4, ZFR, ZNF326

Column: mmc6.xlsx-table_S5-Name
Caption: Using quantitative label-free mass spectrometry, we identified 99 proteins crosslinked to mRNA (Figure 4C; **Table S5**)  Table S5.Quantitative proteomics of polyA-pull-down-derived mRNA-crosslinked samples, related to Figure 4Log2 intensities of mRNA-crosslinked proteins isolated using polyA-PD from cells harvested after treatment with 4-SU alone (4-SU), UVA alone (UVA), 4-SU+UVA (4-SU+UVA_0H), and from untreated cells (Ctrl). Sorted by average log2 intensity. Three biological replicates were measured
Genes (99): AKAP8, ALYREF, ATXN2L, BCLAF1, CAPRIN1, CCAR2, CHTOP, CNBP, CSDE1, DCD, DDX21, DDX3X, DDX5, DHX30, DHX9, DSP, EIF3C, EIF3G, EIF4B, ELAVL1, EWSR1, FAM120A, FUBP1, FUS, FXR1, FXR2, G3BP2, GRSF1, H1-2, HDLBP, HNRNPA0, HNRNPA1, HNRNPA2B1, HNRNPA3, HNRNPC, HNRNPD, HNRNPDL, HNRNPF, HNRNPH1, HNRNPH3, HNRNPK, HNRNPL, HNRNPM, HNRNPR, HNRNPU, HNRNPUL2, IGF2BP1, IGF2BP2, IGF2BP3, ILF3, KHSRP, LARP1, LRPPRC, MATR3, MOV10, NPM1, NUCLEOLIN, PABPC1, PABPC4, PABPN1, PCBP2, PDCD11, PRKDC, PRPF8, PRRC2C, PTBP1, PTBP2, RALY, RBM3, RBMX, RPS2, RPS3, RPS3A, RRBP1, SERBP1, SF3B1, SFPQ, SND1, SRRM2, SRSF1, SRSF2, SRSF3, SRSF6, SRSF7, SRSF9, SYNCRIP, TARDBP, TCOF1, THRAP3, TIAL1, UBA52, UBAP2L, UPF1, YBX1, YBX3, YTHDF2, ZC3H11A, ZC3HAV1, ZNF326

Column: mmc7.xlsx-Statistical_test_results-Protein
Caption: YBX3, SND1, and the RNA-binding and ribosome-associated protein HDLBP50 decreased in abundance (Figure 5A; **Table S6**)  Table S6. Ubiquitin-dependent resolution of mRNA-crosslinked proteins, related to Figure 5Statistical test results of comparisons of mRNA-crosslinked proteins isolated using polyA-PD between different time points (0 h, 0.5 h, and 1 h) after either PAR-CL (4-SU+UVA) treatment alone or including a pre-treatment with Ub-E1-inhibitor (Ub-E1i) returned by limma, and normalized LFQ intensities of PAR-CL-induced mRNA-crosslinked proteins isolated using polyA-PD at different time points (0, 0.5, and 1 h); treated either with PAR-CL (4-SU+UVA) alone or including a pre-treatment with Ub-E1-inhibitor (4-SU+UVA_E1). Four biological replicates were measured
Genes (69): ALYREF, CAPRIN1, CNBP, DDX39B, DDX3X, DDX5, DHX9, EIF3C, ELAVL1, FAM120A, FUBP1, FUS, FXR1, G3BP1, G3BP2, H1-4, HDLBP, HNRNPA1, HNRNPA2B1, HNRNPA3, HNRNPC, HNRNPD, HNRNPDL, HNRNPF, HNRNPH1, HNRNPH3, HNRNPK, HNRNPL, HNRNPM, HNRNPR, HNRNPU, HNRNPUL2, IGF2BP1, IGF2BP2, IGF2BP3, ILF3, KHDRBS1, KHSRP, LARP1, LRPPRC, MATR3, MOV10, NUCLEOLIN, PABPC1, PABPC4, PABPN1, PCBP2, PRRC2C, PTBP1, RBMX, RPS2, RPS3, SERBP1, SND1, SRRM2, SRSF1, SRSF2, SRSF3, SRSF6, SRSF7, SRSF9, SYNCRIP, TCOF1, TIAL1, TRA2B, UBB, UPF1, YBX1, YBX3

Column: mmc7.xlsx-Normalized_LFQ_intensities-Name
Genes (70): ALYREF, CAPRIN1, CNBP, CSDE1, DDX39B, DDX3X, DDX5, DHX9, EIF3C, ELAVL1, FAM120A, FUBP1, FUS, FXR1, G3BP1, G3BP2, H1-4, HDLBP, HNRNPA1, HNRNPA2B1, HNRNPA3, HNRNPC, HNRNPD, HNRNPDL, HNRNPF, HNRNPH1, HNRNPH3, HNRNPK, HNRNPL, HNRNPM, HNRNPR, HNRNPU, HNRNPUL2, IGF2BP1, IGF2BP2, IGF2BP3, ILF3, KHDRBS1, KHSRP, LARP1, LRPPRC, MATR3, MOV10, NUCLEOLIN, PABPC1, PABPC4, PABPN1, PCBP2, PRRC2C, PTBP1, RBMX, RPS2, RPS3, SERBP1, SND1, SRRM2, SRSF1, SRSF2, SRSF3, SRSF6, SRSF7, SRSF9, SYNCRIP, TCOF1, TIAL1, TRA2B, UBB, UPF1, YBX1, YBX3

Column: mmc4.xlsx-table_S3-KINASE
Caption: cells by quantitative phosphoproteomics using TMT-based multiplexing (Figures 2A and 2B; Tables S2 and **S3**)  Table S3. Quantitative phosphoproteomics after PAR-CL treatment, related to Figure 2Normalized log2 intensities of all phospho-sites detected in untreated HAP1 AAVS1 cells (Ctrl) or after PAR-CL treatment (4-SU+UVA) and in ZAK KO cells treated with PAR-CL (4-SU+UVA_ZAK). Four biological replicates were measured per condition
Genes (167): ARAF, ATM, ATR, AURKB, AURKC, AXL, BAZ1B, BMPR1B, BRAF, BRSK2, BUB1, CAMK1G, CAMK2A, CAMK2B, CAMK2D, CAMK2G, CAMK4, CAMKK2, CDC42BPA, CDC7, CDK1, CDK12, CDK14, CDK15, CDK16, CDK18, CDK19, CDK2, CDK3, CDK4, CDK5, CDK6, CDK7, CDK8, CDK9, CDKL5, CHUK, CIT, CLK1, CLK2, CSK, CSNK2A1, CSNK2A2, CSNK2B, DAPK1, DAPK3, DYRK1A, DYRK1B, DYRK2, DYRK3, EEF2K, EGFR, EIF2AK2, ERBB2, FGR, GRK5, GSK3A, GSK3B, GTF2F1, HIPK1, HIPK2, IGF1R, IKBKB, IKBKE, ILK, JAK2, LATS1, LATS2, LIMK1, LIMK2, LRRK2, LYN, MAP2K1, MAP2K2, MAP2K3, MAP2K4, MAP2K6, MAP2K7, MAP3K1, MAP3K10, MAP3K2, MAP3K20, MAP3K3, MAP3K5, MAP3K6, MAPK1, MAPK10, MAPK11, MAPK15, MAPK3, MAPK7, MAPK8, MAPK9, MAPKAPK2, MAPKAPK5, MARK1, MARK2, MARK3, MAST3, MASTL, MELK, MOS, MST1, MYLK, NEK2, NEK6, NEK9, NLK, PAK1, PAK2, PAK4, PBK, PDK1, PDK2, PIK3R1, PIKFYVE, PINK1, PKM, PLK1, PLK3, PRKACA, PRKCA, PRKCB, PRKCD, PRKCE, PRKCG, PRKCI, PRKD1, PRKD2, PRKD3, PRKDC, PRKG1, PRKG2, PTK2, RAF1, RIPK3, ROCK1, RPS6KA3, RPS6KA4, RPS6KA5, SGK1, SGK2, SGK3, SIK2, SMG1, SRPK1, STK11, STK25, STK26, STK3, STK38L, TAF1, TBK1, TESK1, TGFBR1, TGM2, TTBK1, TTBK2, TTK, UHMK1, ULK1, ULK2, VRK1, VRK2, VRK3, WNK2, YES1

Column: mmc4.xlsx-table_S3-SUBSTRATE
Genes (606): AAK1, AATF, ABCF1, ACLY, ADD1, ADD2, ADD3, AGO2, AHNAK, AJUBA, AKAP12, AKAP13, AKIRIN2, AKT1S1, AMOTL2, ANKLE2, ANKRD17, ANP32B, ANXA2, APC, AR, ARHGAP19, ARHGAP35, ARHGEF2, ARHGEF6, ARHGEF7, ARID1A, ARNT, ARRB1, ATAD5, ATF7, ATG4B, ATG9A, ATM, ATP5F1C, ATP7A, ATR, ATRIP, BABAM1, BACC1, BAD, BAG2, BAG3, BAIAP2L1, BANF1, BARD1, BAZ1A, BCLAF1, BLM, BLVRA, BRAF, BRCA1, BRD9, BRF1, BUB1, BUB1B, BUB3, BUD13, C1orf198, CAAP1, CACNA1H, CAD, CAMKK2, CAMSAP2, CAP1, CARHSP1, CBX3, CBY1, CC2D1A, CCDC106, CCDC6, CCM2, CCND2, CCND3, CCNF, CCNH, CCNL2, CCNY, CCP110, CCT2, CDC14A, CDC20, CDC23, CDC25A, CDC25B, CDC25C, CDC27, CDC6, CDCA5, CDK1, CDK11B, CDK12, CDK13, CDK16, CDK2, CDK7, CDK9, CDKL5, CENPA, CENPC, CENPE, CENPQ, CEP131, CEP170B, CEP83, CERS4, CERT1, CGN, CLASP2, CLK3, CLSPN, CNOT12, CREB1, CREM, CRTC2, CSNK2B, CTDP1, CTNNA1, CTNNB1, CTNND1, CTPS2, CTR9, CTTNBP2NL, CUX1, DAPK1, DBF4, DCBLD2, DCP1A, DDX24, DDX3X, DDX52, DEPDC1, DLG5, DLGAP5, DNAJC5, DNAJC6, DNMT1, DPYSL2, DPYSL3, DROSHA, DSN1, DTD1, DUT, DYRK1B, ECE1, ECT2, EDC3, EEF1A1, EEF1D, EEF2, EEF2K, EFHD2, EIF2AK2, EIF4A3, EIF4B, EIF4G2, EIF4G3, EIF5, EIF6, ELF4, EMD, EML3, EML4, EMSY, ENSA, EPS15, ERCC6L, ERF, EXO1, EXOC7, EYA3, EZH2, F2RL3, FAF1, FANCA, FANCD2, FANCI, FARSA, FIRRM, FLCN, FLNA, FLNC, FMNL2, FOXK2, FOXO1, FOXO3, FUNDC1, FZR1, G3BP1, GAPVD1, GAS2L1, GATA2, GIGYF2, GLE1, GOLGA4, GORASP2, GPS1, GPSM2, GRB10, GRK2, GTF2F1, GTF2I, GYS1, H1-2, H1-4, H2AX, H2BC11, H2BC21, H3-3A, HDAC2, HDAC3, HDAC4, HDAC5, HDAC6, HDAC7, HDAC9, HELLS, HIVEP1, HJURP, HMGA1, HMGCS1, HMGN1, HMGN2, HMGN5, HSF1, HSP90AA1, HSP90AB1, ID3, IGF2R, ILRUN, IMPDH2, INCENP, INO80E, IREB2, IRS1, ITGA4, IWS1, KAT7, KCNH2, KDM1A, KDM2A, KDM5B, KHSRP, KIF11, KIF20A, KIF22, KIF3A, KIF4A, KIFC1, KLC1, KLC2, KLC4, KLF3, KMT5A, KNL1, KPNA2, KSR1, LARP6, LASP1, LATS1, LBR, LIG1, LIG3, LIMD1, LIN28A, LIN52, LIN9, LMO7, LRCH3, LRP6, LRRC45, LYN, MAD2L1BP, MAF1, MAFG, MAP2, MAP2K7, MAP4, MAP7, MAPK1, MAPK3, MAPK7, MAPK8, MAPKAPK5, MARCKS, MARK2, MAX, MBD3, MCM2, MCM3, MCM4, MCM7, MCRIP1, MDC1, MDM2, MDM4, MECOM, MECP2, MED1, MEF2A, MEF2C, MEF2D, MELK, METTL3, MFAP1, MFF, MIIP, MIS18A, MLH1, MME, MOB1A, MOB1B, MORC2, MPZL1, MRE11, MRTFA, MTA1, MTHFD1L, MYBBP1A, MYH10, MYH9, MYL12A, MYL9, NADK, NCAPH, NCAPH2, NCKAP5L, NCOA3, NCOR2, NDE1, NDEL1, NDRG2, NEK6, NEK7, NELFE, NFATC1, NHERF1, NME2, NOLC1, NPM1, NSD2, NSFL1C, NUCKS1, NUCLEOLIN, NUMB, NUP133, NUP153, NUP50, NUP98, OGFR, OGT, ORC1, ORC2, ORC6, OSBP, OSBPL11, OTUD5, PABIR1, PAICS, PAK1, PAK2, PAK4, PARD3, PARD6A, PARN, PARP1, PATL1, PBK, PDCD4, PDCD5, PDE8A, PDHA1, PDIA6, PDK1, PDS5B, PEA15, PEBP1, PELP1, PEX14, PFKFB2, PFKFB3, PGAM1, PGK1, PHF14, PHF2, PHF8, PHLPP1, PI4KB, PIK3C2A, PIKFYVE, PIMREG, PKD2, PKM, PKN1, PKN2, PLCB3, PLCG1, PLD2, PLRG1, PML, POLD3, POLR1G, POLR2A, PPHLN1, PPM1D, PPM1G, PPP1R12A, PPP1R13L, PPP1R14A, PPP1R2, PPP2CA, PPP2R5D, PPP6R2, PQBP1, PRKACA, PRKCA, PRKCD, PRKD1, PRKD2, PRKDC, PROSER2, PRPF3, PRR5, PRRC2B, PSMD11, PTK2, PTPN1, PTPN12, PTS, PTTG1IP, PTTG2, PXN, PYCR2, RAB11FIP5, RAB5A, RAB5B, RABEP1, RACGAP1, RAD18, RAD21, RAD9A, RAF1, RALY, RAMAC, RANBP2, RANBP3, RAP1GAP, RARA, RBM14, RBM17, RBM3, RBM7, RBMXL1, RBSN, RCAN1, RCC1, RECQL4, RECQL5, REEP1, REEP2, RELB, REST, RFC1, RFX1, RIF1, ROCK1, RPL11, RPL12, RPS27, RPS3, RRAGC, RRM1, RRM2, RSF1, SACK1G, SAMHD1, SCML2, SENP2, SET, SETDB1, SF1, SF3B1, SH3BP4, SH3RF1, SHARPIN, SHCBP1, SIK3, SIRT1, SIRT2, SIRT6, SKI, SLAIN2, SLC29A1, SLC7A11, SLC9A1, SLTM, SMAD1, SMAD2, SMAD3, SMC3, SNAPIN, SNX27, SORT1, SOX2, SOX8, SPAG5, SPAST, SPEN, SPHK2, SPIN1, SQSTM1, SRPK2, SRRM2, SRSF1, SRSF3, SRSF9, SSB, SSH1, SSR1, SSRP1, STARD10, STAT1, STIM1, STK3, STK38L, STMN1, STMN3, SUFU, SUPT5H, SUPT6H, SUV39H1, SUZ12, TAF7, TAGLN2, TAL1, TARDBP, TBC1D1, TBC1D4, TBXA2R, TCF3, TCOF1, TERF1, TERF2IP, TET2, TFAM, TFDP1, TFPT, TICRR, TINF2, TOP1, TOP2A, TOP2B, TOR1AIP1, TPD52, TPPP, TPR, TPX2, TRAF4, TRIM24, TRIM28, TRIM32, TRIM56, TRIP12, TSC2, TTK, TWIST1, U2AF2, UBAP2L, UBE2O, UBXN2B, UHRF1, UIMC1, ULK1, UNG, UPF1, USF1, USF2, USP1, USP16, USP24, USP28, USP7, USP9X, UVRAG, VCP, VDAC1, VRK1, WDCP, WDR62, WDR77, WNK1, WRN, WTAP, WWC1, XPC, XRN2, YAP1, YBX1, YTHDF2, ZC3H11A, ZC3H8, ZC3HC1, ZMYM2, ZMYM3, ZNF768, ZNRF2

Column: mmc11.xlsx-Statistical_test_results-Gene_names; mmc11.xlsx-Normalized_LFQ_intensities-Name
Caption: formed by SND1 and HDLBP were stabilized (Figures 6F and S5F–S5I, left for quantification; **Table S10**)  Table S10. NF14-dependent resolution of mRNA-crosslinked protein, related to Figure 6Statistical test results of comparisons of mRNA-crosslinked proteins isolated using polyA-PD between different time points (0, 0.5, and 1 h) after PAR-CL (4-SU+UVA) treatment either in AAVS1 control or RNF14 KO cells returned by limma, and normalized LFQ intensities of PAR-CL-induced mRNA-crosslinked proteins isolated using polyA-PD at different time points (0, 0.5, and 1 h) either from AAVS1 control or RNF14 KO cells. Four biological replicates were measured
Genes (97): AKAP8, ALYREF, BCLAF1, CHTOP, CNBP, CSDE1, DCD, DDX17, DDX21, DDX3X, DDX5, DHX30, DHX9, EIF3C, EIF4B, EIF4H, ELAVL1, EWSR1, FAM120A, FMR1, FUBP1, FUS, FXR1, FXR2, G3BP1, GRSF1, H1-4, HDLBP, HNRNPA1, HNRNPA2B1, HNRNPA3, HNRNPC, HNRNPD, HNRNPDL, HNRNPF, HNRNPH1, HNRNPH3, HNRNPK, HNRNPL, HNRNPM, HNRNPR, HNRNPU, HNRNPUL1, HNRNPUL2, IGF2BP1, IGF2BP2, IGF2BP3, ILF3, KHDRBS1, KHSRP, LARP1, LRPPRC, MATR3, MOV10, NPM1, NUCLEOLIN, PABPC1, PABPC4, PABPN1, PCBP1, PCBP2, PRPF8, PRRC2C, PTBP1, PTBP2, PURB, RALY, RBM3, RBMX, RPS2, RPS3, RPS5, RRBP1, SERBP1, SF3B1, SFPQ, SND1, SRRM2, SRSF1, SRSF2, SRSF3, SRSF4, SRSF6, SRSF7, SRSF9, SYNCRIP, TARDBP, TCOF1, THRAP3, TIAL1, TRA2B, UBA52, UPF1, YBX1, YBX3, ZC3HAV1, ZNF326

Column: mmc5.xlsx-table_S4-Kinase_Gene
Caption: p38 and JNK kinases as well as their corresponding upstream MAP2 kinases (Figure S2A; **Table S4**)  Table S4. Kinase-substrate enrichment analysis, related to Figure 2KSEA-App output table. Kinase-substrate enrichment scores based on significant hits in untreated vs. PAR-CL-treated cells (4-SU+UVA)
Genes (17): CSNK1A1, DMPK, MAP2K3, MAP2K4, MAP2K6, MAP2K7, MAPK10, MAPK11, MAPK12, MAPK13, MAPK14, MAPK7, MAPK8, MAPK9, MAPKAPK2, MAPKAPK3, ROCK1

Column: mmc9.xlsx-Statistical_test_results-Protein; mmc9.xlsx-Normalized_LFQ_intensities-Name
Caption: mRPCs (SND1, HDLBP) and more stable mRPCs (YBX1, YBX3) (Figures 6A–6C, S5B, and S5C; **Table S8**)  Table S8. Translation-dependent resolution of mRNA-crosslinked proteins, related to Figure 6Statistical test results of comparisons of mRNA-crosslinked proteins isolated using polyA-PD between different time points (0, 0.5, and 1 h) after either PAR-CL (4-SU+UVA) treatment alone or including a pre-treatment with translation inhibitor anisomycin (ANS) returned by limma, and normalized LFQ intensities of PAR-CL-induced mRNA-crosslinked proteins isolated using polyA-pull-down at different time points (0, 0.5, and 1 h); treated either with PAR-CL (4-SU+UVA) alone or including pre-treatment with translation inhibitor anisomycin (4-SU+UVA_ANS). Four biological replicates were measured
Genes (92): ALYREF, BCLAF1, CAPRIN1, CNBP, CSDE1, DDX17, DDX3X, DDX5, DHX9, EIF3A, EIF3C, EIF4B, EIF4H, ELAVL1, FAM120A, FMR1, FUBP1, FUS, FXR1, FXR2, G3BP1, G3BP2, H1-2, HDLBP, HNRNPA0, HNRNPA1, HNRNPA2B1, HNRNPA3, HNRNPC, HNRNPD, HNRNPDL, HNRNPF, HNRNPH1, HNRNPH3, HNRNPK, HNRNPL, HNRNPM, HNRNPR, HNRNPU, IGF2BP1, IGF2BP2, IGF2BP3, ILF3, KHDRBS1, KHSRP, LARP1, LARP4, LARP4B, LIN28A, LRPPRC, MATR3, MEX3A, MOV10, NUCLEOLIN, PABPC1, PABPC4, PABPN1, PCBP1, PCBP2, POLDIP3, PRPF8, PRRC2A, PRRC2C, PTBP1, RBM3, RBMX, RPS10, RPS2, RPS26, RPS3, SERBP1, SF3B1, SND1, SRRM2, SRSF1, SRSF2, SRSF3, SRSF6, SRSF7, SRSF9, SYNCRIP, TARDBP, TCOF1, TIAL1, TRA2B, UBAP2L, UBB, UPF1, YBX1, YBX2, YBX3, ZC3H11A

Column: mmc8.xlsx-Statistical_test_results-Protein; mmc8.xlsx-Normalized_LFQ_intensities-Name
Caption: MG132 abolished resolution of mRPCs formed by SND1 and HDLBP (Figures 5D and 5E; **Table S7**)  Table S7. Proteasome-dependent resolution of mRNA-crosslinked proteins, related to Figure 5Statistical test results of comparisons of mRNA-crosslinked proteins isolated using polyA-PD between different time points (0, 0.5, and 1 h) after either PAR-CL (4-SU+UVA) treatment alone or including a pre-treatment with proteasome inhibitor (MG132) returned by limma, and normalized LFQ intensities of PAR-CL-induced mRNA-crosslinked proteins isolated using polyA-PD at different time points (0, 0.5, and 1 h); treated either with PAR-CL (4-SU+UVA) alone or including a pre-treatment with proteasome inhibitor MG132 (4-SU+UVA_MG132). Four biological replicates were measured
Genes (82): ALYREF, CHTOP, CNBP, CSDE1, DDX21, DDX39B, DDX3X, DDX5, DHX30, DHX9, EIF3C, EIF4H, ELAVL1, FAM120A, FUBP1, FUS, FXR1, G3BP1, GRSF1, H1-4, H2BC13, HDLBP, HNRNPA1, HNRNPA2B1, HNRNPA3, HNRNPC, HNRNPD, HNRNPDL, HNRNPF, HNRNPH1, HNRNPH3, HNRNPK, HNRNPL, HNRNPM, HNRNPR, HNRNPU, HNRNPUL2, IGF2BP1, IGF2BP2, IGF2BP3, ILF3, KHDRBS1, KHSRP, LARP1, LIN28A, LRPPRC, MATR3, MOV10, NUCLEOLIN, PABPC1, PABPC4, PABPN1, PCBP2, POLDIP3, PRPF8, PRRC2C, PTBP1, RBMX, RPL4, RPS2, RPS3, SERBP1, SF3B1, SFPQ, SND1, SRRM2, SRSF1, SRSF2, SRSF3, SRSF6, SRSF7, SRSF9, SYNCRIP, TARDBP, TCOF1, TIAL1, TRA2B, UBB, UPF1, YBX1, YBX2, YBX3
